Gene lists read by software from the paper's tables and supplementary files (Rummagene). Names were converted to human gene symbols, whatever the organism studied; row order is not kept.

Genes (8): ARID1A, BRCA1, CD274, CTLA4, EGFR, FGFR2, MAP2K7, PTEN
Column: cancers-12-02190.nxml--Type_of_Treatment
Caption: with signs of a clinical activity, but the authors conclude that larger randomized studies (**Table 1**)  Selected Ongoing Clinical Trials in BTCs Targeting Molecular Mutations/Fusions And Using Immune Checkpoint Inhibitors Alone or in the CombinationsMolecular targetsARID1AEGFRPTENBRCA1FGFR2ERBB2/HER2PARPMEKCheckpoint inhibitorsPD-L1CTLA-4

Paper: PMC7464597
